Paper: PMC8981842
Source: Rummagene, which extracts columns of genes from supplementary tables. Genes are given as human symbols even where the study used another organism, and not in the table's order.

Column: 12885_2022_Article_9452.nxml--Gene_name
Caption: value for genetic OGG1 for early warning signs of CIN, with an AUC of 0.6**8**  The AUC value, sensitivity and specificity of differentially expressed genes for early warning of CIN progressionATMABCG2PCNAOGG1TDGLIG1HMGB1
Genes (11): ABCG2, ACTB, ATM, FEN1, HMGB1, LIG1, OGG1, PCNA, SMUG1, TDG, XRCC1

Column: 12885_2022_Article_9452.nxml--Gene_Name
Genes (10): ABCG2, ATM, FEN1, HMGB1, LIG1, OGG1, PCNA, SMUG1, TDG, XRCC1

Column: 12885_2022_Article_9452.nxml--Genetics
Genes (7): ABCG2, ATM, HMGB1, LIG1, OGG1, PCNA, TDG
